Paper: PMC10521403
Source: Rummagene, which extracts columns of genes from supplementary tables. Genes are given as human symbols even where the study used another organism, and not in the table's order.

Column: 40478_2023_1645_MOESM2_ESM.xlsx-Table_S3-Table_S3_Significantly_differentially_expressed_genes_FDR_q-value_0_10_in_the_Sporadic_No_compared_to_the_Sporadic_Yes; 40478_2023_1645_MOESM2_ESM.xlsx-Table_S3-Unnamed_1
Caption: Total RNA (14 grade I meningiomas in 14 NF**2**)  Additional file 2. Table S1. Patient Characteristics of samples for RNA seq; Table S2. Univariate/Multivariate Odds ratio for Grade II/III in NF2-mutated meningiomas; Table S3.Significantly differentially expressed genes; Table S4. Significantly enriched hallmark gene sets identified in the GSEA; Table S5. Significantly enriched immunologic signature gene sets identified in the GSVA; Table S6. Significantly enriched C8 gene sets identified in the GSEA between NF2 vs Sporadic; Table S7. Significantly enriched C8 gene sets identified in the GSEA betweem no recurrence vs recurrence [E])
Genes (62): AAMP, ABCB8, ACHE, ACTG1, ADAMTS10, ADGRL1, AKT2, ANKRD13B, ANPEP, ARMC6, BRF1, BTBD2, COMT, COQ8B, CPSF1, CPVL, CTU2, CYB5R3, DMPK, EHMT2, ENTPD6, FHIP2B, GNPDA1, GRAMD1A, INPP5E, KLC2, KLHL22, LENG8, LMF2, LZTR1, NPRL3, NUP42, OSBPL5, PHRF1, PICALM, PLEKHJ1, PRPF31, PTOV1, RAB14, RIPOR1, RNASE6, RPS10-NUDT3, SEC61G, SH3GLB2, SHC2, SIRT2, SLC25A32, SNRNP70, SPG7, STRN4, SUGT1, SUPT5H, TMEM161A, TNFAIP8, TRIM28, TRO, U2AF2, UBE2D2, UPF1, UQCRB, ZDHHC8, ZNRF2
